Paper: PMC7831059
Source: Rummagene, which extracts columns of genes from supplementary tables. Genes are given as human symbols even where the study used another organism, and not in the table's order.

Column: pharmaceuticals-14-00068.nxml--Formula
Caption: According to the kinetic study (**Table 4**)  The calculated correlation coefficients for the in vitro release of EGCG and EGCG-loaded spanlastics employing different kinetic ordersF1F2F3F4F5F6F7F8EGCG
Genes (6): F8, F2, F7, F3, F5, ATP5PF
